Paper: PMC3204973
Gene lists read by software from the paper's tables and supplementary files (Rummagene). Names were converted to human gene symbols, whatever the organism studied; row order is not kept.

Column: pone.0026416.pdf-2-Unnamed_0
Genes (13): MT-ATP8, MT-ND4L, MT-CYB, MT-CO3, MT-CO2, MT-ND3, MT-ND2, MT-ATP6, MT-CO1, MT-ND4, MT-ND5, MT-ND6, MT-ND1
